Paper: PMC12256795 (part 3 of 3)
Gene lists read by software from the paper's tables and supplementary files (Rummagene). Names were converted to human gene symbols, whatever the organism studied; row order is not kept.

Column: mmc6.xlsx-Sheet_1-Gene
Genes (316): ABCB1 ABCC10 ACACA ACTB ADAMTS2 ADCY7 ADGRB1 AFDN AFF1 AFF3 AHNAK AIFM1 AK9 AKAP13 AKR1B1 AKT1 ANAPC1 ANKRD30B ANO1 ANO2 AOX1 ARAF ARAP3 ARHGAP21 ARHGAP28 ARHGEF17 ARL16 ATP2B1 ATP8B4 BAAT BCL2L12 BCOR BRAF BRD10 C3orf70 CACNA2D2 CAMK2G CAMK4 CAPN3 CCDC28A CCND1 CCSER2 CCT6B CDC25A CDH23 CDK4 CELSR3 CEP126 CEP192 CFAP45 CFAP54 CFB CHD6 CHD7 CIITA CLASP2 CLCA2 CLCN7 CNKSR1 CNOT9 COL15A1 COL22A1 COL6A5 COPA CP CRLF2 CSMD1 CTNNB1 DCAF13 DCHS2 DCLK2 DDX28 DDX41 DEPDC5 DET1 DHX15 DHX38 DIP2C DISP3 DNAH5 DNAH6 DNAH9 DRC5 EEF1A1 EGF EGFR EHBP1L1 EIF2AK4 ELOVL4 EPHA10 ERBB2 ERBB3 ESR1 ETNPPL FAM13A FAM184B FBXW7 FCRL1 FGFR2 FGFR3 FGGY FHDC1 FOXO3 FOXQ1 FREM2 FSIP2 FUS GLI1 GNA11 GNA13 GNAI2 GNAS GNL3L GPCPD1 GPR39 GRIN2A GRIP1 HCN3 HIVEP1 HLA-B HRAS HSPA1L IARS1 IBSP IDH1 IDH2 IL17RD ING1 IQSEC2 ITGA10 ITPR2 JCAD JPH1 KATNB1 KCNH8 KCNJ1 KICS2 KIF11 KIF14 KLB KLF5 KLK6 KNSTRN KRAS KRTAP4-6 KSR2 LAMA1 LCOR LCT LMNB2 LPAR6 LRP2 LRRIQ1 LRTM3 MAPK1 MAX MB21D2 MBTPS1 MECOM MED12 MEP1A MET MPHOSPH8 MYCN MYCT1 MYLK MYO1G MYPN NAP1L3 NBAS NCKAP1 NCOA2 NEO1 NFE2L2 NLRC4 NLRP1 NLRP2 NPAS1 NRAS NRDC NUP93 NXF2 NYNRIN OASL OCA2 ODAD2 OXA1L PAPPA2 PCBP1 PCDH15 PCDH7 PCF11 PCNX1 PCNX2 PDE3A PDS5A PER1 PEX1 PHLDB2 PHYH PI4KB PIEZO2 PIK3CA PIK3R2 PLCL2 PLIN4 PLK1 PLXND1 PNLDC1 POLA2 POTEF PPIP5K1 PPL PPP1R1A PPP2R1A PPP2R2B PPP3CA PRDX4 PTGER3 PTPN11 PTPN22 PZP RAC1 RAD21 RAD23A RALGPS1 RARS2 RBM39 RERE RFTN2 RGPD2 RHOA RIMBP2 RIMS2 RIPPLY3 RPGRIP1 RRAS2 RREB1 RTP1 RUBCNL RXRA RYR3 SACS SBF2 SCAPER SELE SEMA6D SERBP1 SF1 SF3B1 SH3TC1 SHANK2 SHROOM4 SIPA1L3 SLC12A5 SLC16A9 SLC27A5 SLC30A10 SLC35B2 SLC39A6 SLC9A9 SMARCB1 SMURF2 SOHLH2 SOX17 SPATA31A3 SPDYE3 SPOP SPTBN5 SRCAP SRGAP3 STAG2 STIM1 STXBP4 SV2A SWI5 SZT2 TACC3 TBCK TDRD7 TENM4 TEX15 TIAM2 TIMELESS TJP1 TMEM154 TNK2 TNN TNRC6A TP53 TRAPPC9 TREM1 TRIM49C TRIOBP TSHZ3 TTC6 U2AF1 UBASH3A UBE3A UNC80 USP24 USP32 VPS35L VSTM4 YIPF1 ZBTB12 ZBTB7B ZFAND2B ZFYVE26 ZGRF1 ZNF276 ZNF28 ZNF329 ZNF345 ZNF407 ZNF423

Column: mmc7.pdf-7-Table_1_Reannotation_of_SKCM_mutations_based_on_main_expressed_transcript
Genes (15): ANKRD30B BAAT BCL2L12 BRAF CAMK4 IDH1 IL17RD KNSTRN NRAS OASL PTGER3 RAC1 SLC27A5 SLC9A9 TACC3

Column: mmc7.pdf-8-Table_1
Genes (23): AIFM1 AKR1B1 ARL16 ATP2B1 CDK4 DCAF13 DDX41 DHX15 GNA11 GPCPD1 OXA1L PLK1 RHOA RIPPLY3 SMURF2 STXBP4 SWI5 TBCK TDRD7 TREM1 YIPF1 ZBTB12 ZNF329
